Paper: PMC8254931
Gene lists read by software from the paper's tables and supplementary files (Rummagene). Names were converted to human gene symbols, whatever the organism studied; row order is not kept.

Column: 12935_2021_2050_MOESM1_ESM.csv--Unnamed_0
Caption: (the cox analysis results of all hypoxia pathway-related genes are shown in Additional file **1**)  Additional file 1. The cox analysis results of all hypoxia pathway-related genes
Genes (39): P4HA1, NCAN, PDK1, IER3, GAPDH, PFKFB3, TGFBI, ENO1, NFIL3, PGM2, GBE1, ISG20, CAVIN3, VEGFA, HK2, DDIT4, PPFIA4, STC1, EFNA3, P4HA2, JUN, ADM, S100A4, MIF, PLAUR, EGFR, ERO1A, EXT1, PFKP, ANGPTL4, AK4, SLC2A1, NDRG1, EFNA1, GCNT2, SERPINE1, PGK1, LDHA, LDHC

Column: 12935_2021_2050_MOESM11_ESM.xls-Sheet1-Primers
Caption: to GAPDH levels. Sequences of upstream and downstream primers are contained in Additional file **11**  Additional file 11. Sequences of upstream and downstream primers
Genes (5): HK2, AK4, P4HA1, VEGFA, TGFBI
